Source: Rummagene, which extracts columns of genes from supplementary tables. Genes are given as human symbols even where the study used another organism, and not in the table's order.

Genes (6): HSD17B10, MLF1, ACTB, CLGN, IZUMO4, INHA
Column: Table1.docx-0-Gene_name
Caption: Click here for additional data file

Genes (11): SETD9, PGAM2, VIM, INHA, HSD17B10, IZUMO4, MLF1, MEX3C, ACTB, CLGN, COL1A2
Column: DataSheet2.docx-0-Gene_name
Caption: Click here for additional data file

Paper: PMC8822165
